Source: Rummagene, which extracts columns of genes from supplementary tables. Genes are given as human symbols even where the study used another organism, and not in the table's order.

Genes (11): CYP1A1, CYP2B6, CYP3A4, GAPDH, GSTK1, GSTM1, SULT1A1, SULT1A2, UGT1A1, UGT1A6, UGT1A9
Column: jbr-38-4-382.nxml-Table_1-Genes

Paper: PMC11300519
